Paper: PMC7167367
Gene lists read by software from the paper's tables and supplementary files (Rummagene). Names were converted to human gene symbols, whatever the organism studied; row order is not kept.

Column: pjab-96-107.nxml--Gene
Caption: interrogating pairwise combination of mutations among the 944 patients, we detected a total of 8**2**  High concordance of coexisting mutations between independent studiesTET2SF3B1SRSF2U2AF1ZRSR2STAG2DNMT3ARUNX1ASXL1EZH2
Genes (13): ZRSR2 SRSF2 BCOR DNMT3A U2AF1 NRAS ASXL1 KRAS RUNX1 TET2 STAG2 TP53 EZH2

Column: pjab-96-107.nxml--Unnamed_0
Genes (10): DNMT3A TET2 EZH2 ASXL1 ZRSR2 STAG2 SRSF2 RUNX1 U2AF1 SF3B1
